Gene lists read by software from the paper's tables and supplementary files (Rummagene). Names were converted to human gene symbols, whatever the organism studied; row order is not kept.

Genes (7): CXCR4, DDX5, GFAP, GPC3, JUN, LOX, PGK1
Column: fphar-16-1530492.nxml-TABLE_1-Gene

Paper: PMC12331609
